Source: Rummagene, which extracts columns of genes from supplementary tables. Genes are given as human symbols even where the study used another organism, and not in the table's order.

Genes (805): SEC24C, RAB8A, SCD5, TTC17, TSPYL1, YIPF5, BCAP29, WWOX, ADGRL2, LEMD3, SLC33A1, PIGO, PSEN2, FLVCR1, MACO1, JPH1, DECR2, COA3, FTSJ3, ATP2A2, TTC13, MRPS22, LRP1, CLIC4, TMX2, SLC39A7, CRTAP, RMDN3, DNAJC6, FANCD2, NPC1, ATP9B, SCFD1, TMED10, RAB3GAP2, SFXN2, COMTD1, KLHL11, MARK4, EPB41L4B, FADS2, SLC75A1, PTPN2, ADAM15, HP1BP3, STBD1, RAB39B, GALK1, REEP2, C5orf15, EMC2, HYOU1, CEMIP2, ITGA6, TBL2, RTN3, RHBDF2, ARHGAP11A, TMED8, ITPR2, CLPP, HIGD1A, DDX50, TAOK3, ABHD6, RAB8B, IGF2R, LMAN2L, SYDE1, GGCX, SLC4A2, ATP1A1, NDUFS7, SORCS2, TRABD, UBXN8, LRRC8C, CMTM4, NDC1, SLC35E1, RRP12, STT3B, CNNM2, STOML2, SRPRA, SEC63, MOCS3, INTS6, ZC3HAV1, RNF185, EXOSC8, MAGT1, MTERF4, FAM169A, YIPF4, EMC3, SNAP47, COPG1, CCNT1, SCAMP3, RNF121, NIPSNAP1, PLOD2, MMGT1, ATP13A1, SFXN4, BAX, HLA-A, HSPA13, ICMT, LRRC41, TP53I11, GORASP2, CDH2, PPT1, SCAMP2, DDX56, SCYL3, CLCC1, ERO1A, RAB39A, LIG3, SIL1, UGGT2, VTA1, TACO1, RFC3, PDPK1, GALNT2, ITPR1, IL17RA, INTS12, TMX3, STX18, ABCC1, POP5, DDX28, UTP20, GTPBP3, VAPB, IDH1, KPRP, SYNPO2L, MTCH1, PREB, UBL4A, SURF4, DDX19A, GANAB, PRXL2A, SDAD1, SLC30A6, SLC39A14, SEL1L, RAB3D, POR, AP4S1, MRPL3, CLPTM1L, SERPINH1, RUSF1, TMEM39A, WIZ, SUN1, CARMIL3, MRPS30, ENTREP3, TEX2, TMPO, PLXNB2, PNPLA6, SFT2D3, DEGS1, DNAJB12, MIA3, FKBP8, MTG1, UGDH, LCLAT1, BRD1, ESYT1, PIGT, SDF4, MRI1, SAMD1, PISD, CALU, COLEC12, PDZD8, VRK2, RETREG3, MAVS, CXXC1, SCAP, FURIN, ZDHHC7, HEXA, PES1, PTPRU, RPS6KB2, PCYOX1, FLOT1, HACD3, FAM171B, CLGN, CLMN, SLC9A6, CHCHD3, STIM1, SCO1, RAB3C, ARV1, GPN3, SETD1A, GALNT7, MICAL2, DPY19L3, NOP9, SLC1A3, LMNB2, LMNA, ATP2A3, UGGT1, MEPCE, TBC1D9B, TRPM4, NOC3L, TECR, ACSL4, ATAD3A, LMBRD2, BRD8, STX4, RAB18, IRS1, COL2A1, NUP153, PTPN1, RPS7, ALG9, HLA-C, SYAP1, ZW10, TDRKH, HMOX2, PRR14, OCIAD1, MTARC1, ITPRIP, IMMT, LAMB2, TUBGCP2, PUS7, VAV2, MIEF1, GOSR2, YIPF3, TRAM1, VRK1, RAB23, MRPS21, TRPM7, HK3, BET1L, MAGI3, ASPH, RMP64, SPINT2, PTRH2, RAB14, COLGALT1, EMC7, NUP210, TMPPE, RCN2, RAB12, EPHB6, PTDSS2, USP36, P3H1, YKT6, LYSMD3, RMI1, CERS1, RAB21, PIGG, NUMA1, PDE3B, DMWD, PRPF31, RER1, TACC1, ITGB1, STX8, TFRC, APOL2, EMC8, AMMECR1, REV3L, TRAK1, ITGB1BP1, MTPAP, RB1, ST7, ANKLE2, HSP90B1, NAA10, ACBD5, ATP6V0A1, GSAP, ATAD3B, MBOAT7, DHRS13, GPAT4, EMC4, SLC5A6, RPL6, LRRC8D, MTA3, CASP14, DDRGK1, SLC4A7, GRAMD1B, RABL3, NAT14, EPHX1, CDON, MRPS34, VTI1B, SRPRB, DCAF1, MTSS2, ANGEL1, FLOT2, SEC61A2, PGAM5, ATP1A2, STT3A, TRIM4, FKBP7, SLC27A3, GPAA1, SF3B6, SLC1A5, PHRF1, LRRC59, RAB6B, RAB6A, NDUFA9, ISG20L2, IKBIP, RDH11, CPLX1, PRKCSH, OSBPL8, CHP1, ATP6V0A2, SCD, C1QBP, P4HB, YME1L1, TEX264, NCAPH2, HIP1R, CARS2, VAMP7, GPC6, PGRMC2, DERL2, CLPTM1, SC5D, EI24, ASS1, PPAN, REEP6, LAMC1, TYMS, ARFGAP3, SLC27A4, BET1, GHDC, SUCO, SLC25A24, SLC7A5, USE1, OXA1L, TMX1, RNF141, HLA-DQB1, SPTLC2, THEM6, TMEM106B, GPALPP1, RAB9A, KTN1, FAM177A1, SLC35F5, SLC35B2, C2CD2L, SLC16A1, UBE2J1, MTNAP1, TAOK2, MOSPD2, TGFBR1, RTN4, SMOC1, STOM, TMEM87A, XPO5, RIOK2, GYG1, TMEM201, RAB1A, RPL5, TMEM9, DCAKD, TOR1AIP2, RAB3GAP1, RPS10, METTL15, HLA-F, ELOVL5, MED18, PRKDC, ALG12, SCAF8, IGF1R, MRPS15, DNAJC1, INTS7, ALG1, PRKCH, TMEM214, ZNF569, EIF2B3, FADS1, UTP25, HACD2, RFC2, CCPG1, ALG2, ERGIC3, PDXDC1, NGDN, VKORC1L1, NETO2, ZDHHC18, DCAF15, TARBP1, ERP44, SEC22B, UBAC2, ENDOD1, ZNF33A, SAR1A, TTC31, MESD, DNAJC10, ARHGAP1, RPS11, DAGLB, SFXN3, AKAP8L, DHCR7, SYNE3, EMC1, SRP68, LMNB1, SESN2, FAR1, RAB33B, SPCS2, SEC61A1, TMEM192, RFT1, KCNB2, GATAD2A, NENF, TAF2, AMFR, ARMH3, ERLIN2, GTF3C2, ATL2, VIRMA, LRATD2, GOSR1, DIPK1B, TMED5, HM13, C6orf47, ACOT4, PDIA3, XPO4, SHCBP1, SLC39A10, MTDH, GALNT1, LRPAP1, ACVR1B, NUP205, ARL6IP6, SLC12A2, TARDBP, NEDD8-MDP1, CDKAL1, OSBP, LRRC8E, PDIA6, RCN1, DDX51, SCAMP4, GGT7, CENPN, NUP35, RETREG2, POM121C, YTHDC1, WDR41, SEC23A, TEFM, ERLEC1, NCLN, TOMM22, RPN2, SLC2A1, VEZT, MIA2, SUN2, ELAVL1, ALDH3A2, ABCB7, AKAP1, DHRS7B, ACSL3, RNF5, VKORC1, ATP2B1, SNX13, ANO8, NUP155, SCARB1, AGPAT3, SEC11A, ASIC2, COQ6, PI4K2B, URB1, SEC16A, TMTC3, ELOVL1, ABHD11, TMED9, LMF2, ATP2B4, GOLGA5, PARP16, HERPUD1, CAMLG, MRPL24, PTDSS1, BCAP31, NOM1, ATP2C2, UBXN4, NGLY1, PIGS, ADAM17, DNAJC16, SYNE2, MLF2, GNA11, TOR1A, CISD1, RRBP1, TMEM120B, RPS5, SUMF2, SLMAP, MORC3, CERS6, LYZ, HK2, GBA1, MRPL47, PKMYT1, SV2A, PGRMC1, SRSF9, TCTN3, SLC25A19, LNPEP, C9orf72, PKD2, STX5, NCAPD2, MICOS13, TAP1, GET4, NOP14, FOXRED1, TXK, REEP3, MKS1, OPA1, ABCD3, NUP50, CDK1, PEX11B, STX17, RPUSD4, PIGK, TMC7, MTX1, ANO6, BAZ1A, PRIM1, SOAT1, CERS2, POM121, SLC19A1, PIGU, AAAS, DDX21, SPCS3, PIGN, CANT1, DNAJC3, SLC12A4, FIRRM, FAM120B, MYO1B, EIF2AK3, IQGAP3, VMA12, CUL1, RTN1, DDX54, MRPS16, GPX8, EMD, ARL6IP5, ALG5, NTMT1, TMEM126B, ADAMTS1, SLC25A46, RAB11B, ACAA1, GNL1, FER, STIM2, HSD17B11, ANO10, ZNF3, GRAMD1A, SSR3, CISD2, TMEM109, ITPR3, KDSR, DPM1, SSR1, GPKOW, ZFYVE27, GPHRA, SLC7A1, TOMM70, SYNE1, SARM1, ITGAV, MND1, RANBP6, MRPS26, CNNM3, KAT7, ERN1, EXD2, PMVK, CYB5A, TMTC2, FBLL1, RASEF, NUCB2, TMEM38B, MXRA7, SBSN, FAM8A1, AUP1, STEAP3, TMEM131L, DNM1L, CCDC47, ERLIN1, DHDDS, ADCY6, UBE2E1, RAB4B, AHCTF1, UGT8, REEP4, TCF25, FBL, TMEM161A, UBE4B, MAPRE2, NOC2L, RAB7A, RPL7L1, ATL1, BLMH, WFS1, SLC6A15, HLA-B, PRAF2, KIAA0319L, RAB3B, SELENOI, DGKE, CANX, GDAP2, VAPA, TPST2, DHRS7, CYP51A1, FLG2, MRPS18B, ITPRIPL1, ARMCX3, KDELR1, RAB24, ZMPSTE24, SGPL1, DDX27, TOR1AIP1, IDE, TFB1M, ZNF189, MAN1A2, ZDHHC13, CAND2, OS9, QNG1, TIMM29, NOMO2, GLCE, KIAA1143, PGAP4, MTA1, GOLGA4, POMT1, CHPF, ZMYM4, COQ5, CLCN7, TMEM209, MYO5A, CKAP4, RPN1, SAFB2, ABHD12, CBX8, MTX3, SENP2, SGPP1, FUCA2, PRDX4, SND1, ATP1A3, PDHX, SAR1B, SMARCAL1, FNDC3A, SLC20A1, B3GALT6, SQLE, RDH14, TMEM120A, ANTXR1, DDOST, REEP5, EPHB4, ORC5, SPDL1, PNKP, SMIM19, CYBA, RPL4, PELP1, LBR, QRSL1, NUS1, NDUFA12, GTPBP4, TMEM245, TAPT1, LIFR, MT-ATP6, SELENON, LRRC8A, BNIP1, P3H4, MCTS1, DERL1
Column: NIHMS979612-supplement-7.xlsx-Tab_5_TbID_-biotin_ERM_proteo-Gene_Name

Genes (87): STX17, RYR2, STIM1, SEC63, BCL2, PIGA, CYP3A7, RTN1, SQLE, RTN3, ERLIN2, SREBF1, CYP4X1, DERL1, HMGCR, RYR1, SELENOS, RHBDF1, CYP1B1, DHCR7, ATL3, UBE2J1, CYP26A1, ATL1, APH1A, SSR2, CYP2J2, CYP1A1, ERLIN1, PIGC, AUP1, PIGH, ITPR2, CYP46A1, SEC61B, DPM2, SERP1, SEC62, AMFR, CYP2U1, CYP4V2, SSR3, INSIG1, UBAC2, ALDH3A2, SEC61A1, CYP2E1, POR, SPAST, SSR1, EDEM1, DPM3, ATP2A2, PSENEN, SEL1L, RNF139, SEC61A2, ITPR3, PREB, CANX, STIM2, CYP2S1, CYP2D6, SSR4, CYB5A, CYP39A1, HMOX1, RHBDF2, RTN4, ATL2, DPM1, RNF170, SYVN1, DERL3, SREBF2, CYP51A1, SEC61G, TBXAS1, ATP2A1, CYP26B1, RYR3, SCAP, HERPUD1, RTN2, DERL2, CYP2R1, ATP2A3
Column: NIHMS979612-supplement-4.xlsx-Tab_1_ERM_proteins-Gene_Name

Genes (169): DECR1, MRPS34, BCKDHA, MRPL13, POLG2, MRPS28, MRPL54, MRPL3, MRPS22, IDH2, BCKDK, BRCA1, CLPX, MRPS6, DLST, SUCLG1, MRPL47, MRPS5, MRPS24, DLAT, HARS2, MRPL33, MRPL49, MRPS30, MRPL57, PDK4, MRPL28, BCKDHB, NARS2, PDHX, IDH3B, VARS2, PARS2, HSPD1, LONP1, MRPS18B, ACO2, HSPA9, MRPS21, MRPS25, MRPS35, SUCLA2, TST, FARS2, GCSH, MRPL20, EARS2, MRPS10, TFB2M, MRPL40, PDPR, OGDHL, ERAL1, PDHA1, MRPL48, DAP3, IVD, MRPL2, LRPPRC, MRPS11, FH, MRPS14, OGDH, KARS1, CARS2, GLDC, GCDH, WARS2, AMT, BCAT2, MRPL50, MRPL39, TARS2, MRPL53, MRPS9, ACAT1, MRPL17, MRPL23, MRPL4, MRPS16, MRPL19, DBT, MRPL27, MRPL43, ETHE1, MRPS31, MRPL52, MRPL24, MRPS12, OAT, SSBP1, MRPL41, ALDH4A1, SUCLG2, PDK2, MCCC1, MRPL12, CPS1, MRPL21, PDHB, YARS2, IARS2, POLG, MRPS27, MRPL37, MRPL9, HMGCL, MRPS17, MRPL42, MRPL32, MRPL38, HIBCH, MRPL45, MRPS7, HSD17B10, MDH2, POLDIP2, IDH3G, MRPS33, MRPL35, PDK1, PDP1, MRPL1, MRPL30, IDH3A, MRPL10, POLRMT, KGD4, MRPL34, DNAJA3, MRPL18, SARS2, MRPL16, MARS2, HADHA, DHX30, PDP2, RARS2, ALDH6A1, MRPL22, HIBADH, MRPL11, DARS2, CS, GLUD1, MRPL44, PDK3, ACAD8, DLD, MRPL55, SHMT2, SUPV3L1, MRPS15, MRPL15, LARS2, MRPS2, MRPS23, MRPS26, PRODH, MRPL36, MRPL14, MRPL46, TFAM, MRPS18A, AARS2, MRPL51, MCCC2, ACADSB, TWNK
Column: NIHMS979612-supplement-4.xlsx-Tab_2_Soluble_matrix_proteins-Gene_Name; NIHMS979612-supplement-6.xlsx-Tab_3_True_mito_matrix_prote-Gene_Name

Genes (223): CKAP4, CANX, MTDH, SEC62, YKT6, CERS2, RETREG1, CAMLG, FURIN, TOR1AIP2, REEP6, HERPUD1, CLGN, RNF5, TMEM131L, NSDHL, LRRC59, NPLOC4, HMGCR, CISD2, SLC26A6, EIF2AK3, TMF1, PDE3B, PRKCA, UBE2J2, BCAP31, REEP4, STBD1, ITPR3, VAPB, UBAC2, DERL2, SUMF2, EMC2, PDIA3, RTN3, STX18, SOAT1, CHP1, HACD2, SSR1, LSG1, VRK2, ATL3, AGPAT1, CYB5R3, STOM, VMA12, HM13, CERS1, RINT1, STIM2, VMP1, TMEM214, PPIB, FDFT1, ZFYVE27, ACSL3, PEX3, VMA22, ATP2A2, POMP, DNAJB14, PRKCD, RCN2, STX8, TAP1, WLS, SQLE, UFSP2, PNPLA6, HLA-A, BNIP1, DNAJC1, LRP2, KTN1, REEP1, DNAJB12, KIFAP3, STIM1, HSP90B1, DDRGK1, VCP, TRAM1, RNF185, UBXN8, RTN1, ALG9, DNM1L, NCK1, AMFR, LPCAT2, CYP51A1, PGRMC1, HLA-F, UNC93B1, ATP1A3, CLCC1, HLA-B, IKBIP, TMTC2, TBC1D20, ITPR2, MLEC, RDH14, LRP6, SPCS3, ZDHHC13, DHRS1, PKMYT1, CDKAL1, PTPN2, RRBP1, SEC16A, ATP2A3, SCAP, ATL2, ZW10, LRPAP1, NDUFB8, RTN4, POMT1, LPCAT4, HSPA13, PKD2, YIPF5, EI24, ERN1, PRKCE, SAR1A, SGPL1, SLC27A3, DHCR7, ERP29, SEC63, SLC39A6, SLC9A1, LRP5, DNAJC3, AGPAT3, SQSTM1, WFS1, PSEN2, FAF2, EMD, SELENOS, GPAT4, TMCO1, HMOX1, SV2A, SARAF, PGS1, PANX1, PDIA6, ITPR1, SPAST, UBXN4, ATL1, ICMT, LPCAT1, USE1, STT3B, VAPA, YIPF4, CD320, KDSR, IFNGR1, ELOVL5, BAX, PARK7, TMED9, PDIA4, FKBP8, TRPM4, ELOVL1, SEL1L, MAN1A2, ATP1A1, HACD3, ANKRD13C, NUCB2, SIL1, CCDC47, RCN1, VKORC1L1, PTPN1, REEP2, TEX2, PARP16, EXT2, CERS6, PRKCSH, HSPA5, RPN1, SLC39A7, MAGT1, ARMC10, SEC23B, ASPH, TECR, SRPRA, SCD, ATF6, TBL2, CALU, MESD, SLC30A1, ERO1A, TMTC3, CREB3L2, ESYT1, UGGT1, SREBF2, HLA-C, PIEZO1, SMPD4, SEC23IP, BNIP3, HYOU1, HAX1, NBAS, ANGEL1
Column: NIHMS979612-supplement-4.xlsx-Tab_6_ER_membrane_specificity-Gene_Name

Genes (2424): GSPT2, FHL1, AMD1, QPRT, YWHAH, INPPL1, FAM13A, TANK, MVB12A, CUL7, CENPC, IST1, SNX17, NUDT5, CDK5RAP2, ARHGAP17, ARHGEF16, GCHFR, SRM, VPS29, ARF4, KLHDC3, GNPNAT1, NCDN, LSM1, GGH, BNIP2, SKP2, NLRP1, CCNE2, GAB2, AIMP2, CNOT11, PIK3CD, NPM1, EXOSC3, IMPA2, ATG4C, NUDT18, PNPO, GABARAPL2, FAM13B, RACK1, SULT1E1, SYNC, ARHGAP5, MYBPC1, EXOC5, MYL4, GSTM4, CENPE, NFATC4, PSMD4, GSTM2, TOPAZ1, SNUPN, EIF2B5, STK11, MCF2, AOX1, RPL18, CPLX1, PLCG2, TARS1, RBP2, HCK, WASL, ALOX15, SYDE1, PARK7, KLC1, GPD1, TNNC1, MYL3, MAPK3, PPP1R1B, PSMB4, NRDC, RPS17, WIPF2, POLR3H, MAP2K1, SAG, FTL, MICALL2, RPL38, HSPB1, PRMT5, CDKN2B, FARP2, CDC27, AP2M1, RPS25, CRABP1, MPI, ZFP36L1, PYCARD, DCTN2, EIF2S2, ID2, PLA2G4B, DOCK11, BBOX1, RIPK2, EIF3I, CSK, PAIP1, PHKA2, KRT14, MYL12B, CEP135, IRAK2, LMNA, RPS29, KIF2C, EDC4, CILK1, HMGA1, MYL1, WWC1, ACTR3, CLASP1, ALOX12B, EPHX2, RIC8B, NFKB2, RELB, MAPKAPK2, IRAK4, BLNK, ARFGAP3, NCS1, RALGDS, GPX4, NNMT, SERPINB9, SMAD5, EXOSC9, GEMIN4, METAP2, MAP3K7, OAS3, INPP5J, NTAQ1, POLR3A, MAP3K8, PHKA1, CPNE3, GBP1, RIGI, PSMF1, PAH, NOD2, CDKN2D, ARHGEF9, HSPA2, CDK14, DNAJC2, KIF22, MYH8, RAC1, LARP4B, PSMC2, PDC, SPRY1, HRAS, RAB6A, PSMD3, BIRC2, CDCA3, TKFC, RPS18, PIK3CA, PLCE1, COPB2, PSMA2, MRE11, CARS2, GPCPD1, EEF2K, PTK2B, CHP1, STK26, KIF23, EIF4E2, RPL15, LIMK1, CRYZ, RPL14, ALS2, FMNL1, ELAVL1, RRM1, ATP6V1G1, FBXO7, PSMD1, TNNI1, NFATC1, PRKACG, CENPF, SNRPD1, PHPT1, GRHPR, TRIM39, XAF1, IFIT2, PRKD1, MYO7A, BRK1, PSME4, TSC2, EIF4E3, RALGAPA1, KNTC1, CEP57, MYLK, CSNK1E, RPS5, CLNS1A, EIF3A, ITGB1BP1, SIRT5, GGCT, SYN1, SEC24C, RUNDC3A, EZR, DYNC1LI2, ATP6V1B2, FABP6, DFFB, MCM3AP, ARAP1, SPINK5, DLC1, MGRN1, NCAPH, TKT, CCT3, NEK9, PCP4, PIK3AP1, C1QBP, EHHADH, SHC1, AMDHD1, RABGAP1, ARHGAP11B, DGUOK, BCL10, PPP2CA, MID1IP1, PSMA8, ANKRD1, CLINT1, PIK3R5, INPP5D, HPD, NUP107, SAT1, GFAP, CLTA, GART, ACTN2, AK5, GMNN, DDHD2, ATOX1, DTNBP1, HBB, CAPN1, MOB1B, CYTH1, AGO4, MTMR1, PDE5A, ANKRD2, RHOG, EXOSC7, CAPN3, ANXA7, LDHA, HYAL2, CCN2, DPYD, ABL1, PCCB, PRKAG2, ACLY, GSTA3, HSPA1A, MAPK14, ARHGAP23, CTNNB1, AKT1S1, PRKCA, SORBS1, ACSBG2, OPHN1, SORBS3, LCP1, MAPKAP1, BAG4, PAPSS1, N4BP2, CDKN1A, ARHGAP45, DIS3, ARHGAP32, DVL1, PIP4K2A, CSNK2A1, WIPI1, SHMT1, PRKACA, RPL26L1, MLXIPL, PDE7B, UROD, ITGB3BP, TAOK1, NFS1, PPM1B, CENPP, TRAF2, UPB1, RBP4, GRB14, DSN1, AK8, RERG, LMOD1, RIPK1, AIP, USP9X, MTMR2, PIK3R2, HNRNPD, WWP1, SART1, RPL34, PDE4A, CEP164, AKR1D1, HSPA4L, PDE8A, IL18, STK3, BIRC3, AMOT, GRB2, HSF2BP, ARHGAP4, RPS13, PRKDC, HSPA8, EIF3H, ADA, GMPR, EIF5A, OCRL, PRKCQ, AKT1, KIF15, KLHL3, PIK3R6, RAB3C, PLK1, NEDD4L, PRMT3, AP1G1, PAFAH1B2, UROS, SOCS1, RAB38, CEP63, RPL32, HDAC1, EIF2B1, ANAPC11, KIF26A, MAPK8, WIPF1, SEC24A, MTM1, CEP76, IRF8, ATP6V1D, AFMID, NT5C2, PRKCI, TNNT1, NQO1, TPH1, CERT1, TRIM56, TNNT3, YES1, DNMT3L, FBXO5, AP2B1, PLA2G4E, RPL4, ARHGAP8, DDC, PCBP3, LRRFIP1, BAG6, HTRA1, TXNRD1, RPL23, EEF1E1, APPL1, PANK1, KIF3B, CLASP2, NCK2, COP1, ZFAT, EGLN1, ABHD14B, RPL12, AS3MT, NET1, ESPL1, CDO1, RPL21, MOAP1, GRAP2, TJP2, PFKFB4, ARHGEF18, HIF1A, PIK3R1, CHKA, SIAH1, PHKB, SULT2B1, UNC119, CAB39, NUDC, CTSH, ORC1, GGPS1, CCNB1, MAPK13, RPS12, AMPD2, INPP5B, NUP37, RPL11, STXBP3, TRAF3, CDC25C, DNAJB8, PRKACB, ROCK2, DCP1B, AURKA, SNX33, TTBK2, TPM3, MAP2K5, TDO2, NOL3, CDK5R1, MTOR, IL1B, PGM3, CMBL, TALDO1, ECT2, RPS6KA3, ANAPC5, GPD1L, DMTN, BLOC1S6, AP1S3, ARHGDIG, PACSIN2, JAK3, HSP90B1, BMX, PGLS, LYST, BLOC1S1, FBP1, APIP, ANXA9, AURKB, VPS26A, BRPF3, SHQ1, REST, HNRNPC, NUP98, TRIM25, PPP5C, CFAP298, SNRPE, PAXBP1, DCK, MYBPC3, NUP133, HOMER3, MINK1, PSMA5, PEX1, ACY1, PIP5K1C, TXNDC17, SPG21, BACH1, SPTA1, STARD13, IRF1, PPARG, GCK, HSPA6, NUDT10, SH2B1, GAPDH, EIF5B, IKBKE, GPX2, NSL1, ISCU, ARFGEF1, EIF4E, FBP2, POLR3B, CADPS, RPS6KA6, DYNLL2, IFI16, ASS1, NUBP1, EPS15, EIF4A1, SELENBP1, SPTBN4, PDE4D, SPR, GPI, ANAPC1, PHAX, HBD, GAB1, HPGD, TTN, APRT, COG5, PAN2, MTRR, MAPRE1, CAB39L, TNRC6C, CDK1, HSPH1, NISCH, NEDD8, CITED1, EIF3F, PRMT1, SRGAP1, RPS28, DEPDC1B, BAIAP2L1, CLOCK, SOX2, NMT1, SPC25, ARHGEF6, VPS4B, SYNJ1, RPS7, GZMB, POLR3K, GBE1, RAP1GAP2, USP8, GALK1, ARFGAP1, USP18, ADH1C, UBE2D3, ARHGAP31, GNAZ, OPTN, RPLP0, CYTH3, BORA, AKAP13, PPP1CC, TOM1, PLA2G2F, EPRS1, AFDN, PI4KB, PCK1, PDE10A, DTX1, PARD6B, RPL23A, XRN1, SKA2, WDR1, ST13, PSMC4, CDC6, KRT5, NDN, PMVK, AP1M1, PDLIM5, ANXA8, CCNA1, CUL1, RNF135, RPS6, RPL19, ACTN1, PGM1, PPCS, ARHGAP10, HEBP1, RHOV, SH3BGR, HSPA1L, CA2, SRRM1, SPDL1, EIF5, PEX7, MAPK7, FMN2, PDCD11, STIL, CENPK, ZNF106, STAT1, RASA4, TRAF5, LSM3, FAHD1, EIF3B, HSP90AB1, LYPLAL1, GYG1, NUP42, KPNB1, ARHGEF25, ACTG2, PRKAG1, FABP1, PIK3C2A, PCM1, HAUS2, GSTM5, CENPH, PKMYT1, CASP8, LIMS1, GNAI2, PARG, ATP6V1E2, DCP2, LIMS2, ENO1, NT5C1A, UPF3B, AKR1B10, ALDH3A1, MYO9B, SH3GL2, GSTZ1, SRI, CAT, PI4KA, PCNT, SMG5, CNOT9, PDE7A, BCL2L11, TIRAP, RARS1, ITPKA, PARD6G, PARD3, CIDEB, STRAP, GRK2, TNNT2, PSMB11, ARHGEF11, LRRK2, CNOT6, RPL36A, CRYAB, NUMA1, CEP152, MOCS3, PAN3, EIF4G2, VAV2, IGF2BP3, EIF5A2, NIBAN2, AP2A2, TUBG2, FOSL1, IDI2, CNOT7, GC, ACO1, LCK, RICTOR, IRF2, RPS15, TMOD1, SMURF2, MAPK11, MORC2, YWHAB, RPL10, PDCD4, PSMD5, ACTN3, DPP9, DCTN3, MTMR14, ITPKB, KYAT1, STK24, AHCTF1, MAP2K2, FBXW11, PRKRA, RASGRF1, SPIRE2, PLK4, JUN, IRF6, BRAF, RANGAP1, NAPRT, CIDEC, CHMP2B, SNRPB, SOCS3, MTAP, STARD5, STXBP2, GOLPH3, TRAF6, PPP1R15A, PRKCH, SET, NUP214, MIEN1, CCDC88A, CCS, CENPO, DNAJA3, ENO2, CAVIN1, MIS12, CEP89, CNOT12, DOCK8, ARHGAP6, CPLX2, PIKFYVE, ERCC6L, GSTM1, MAGOH, MOCS1, PSTPIP2, DYNC1H1, GLRX, PDS5A, HDAC6, WDR77, CAMK2N2, AGL, PPP2CB, GIMAP8, RPL3L, MLST8, GEMIN5, CUBN, ADSS2, FKBP1A, AP1S1, GPT, IFIH1, DNM1L, NADK, RPL29, GEMIN7, FGD1, CNBP, MYH6, THY1, GPSM1, RPL28, EIF3J, IMPA1, RNF146, RPL41, ELOB, RPL30, SULT1A1, RANBP2, MOCS2, GAD2, RANBP10, DDX20, PANK2, CARM1, ARPC2, GYG2, LSM7, CMPK1, PARVA, SERF2, ATP6V1E1, SRP72, DHX9, EIF4G3, LSG1, PML, CAPN10, NLRP3, PIK3R4, CASP6, GSTA2, BLVRA, SPHK1, PFKFB2, RBM38, COPG1, PAICS, LGALS4, MOB1A, DUSP23, PRMT8, RPL5, FTCD, GYS2, COX19, MEFV, SCLY, ANAPC4, CHEK1, OBSCN, RPS24, ARAP2, SMG9, G6PD, PRKAA1, NCBP1, PARP9, SULT1A2, ARPC3, ATG13, RPL6, ARHGAP30, RHOBTB1, SMN1, RPS6KA2, SIAH2, RAB3IP, HIF1AN, ALDH1A1, CASP3, MTMR6, CA1, MAP1S, SNX15, SGK3, AJUBA, IRS1, CNOT10, EIF4ENIF1, WARS1, BCL2L15, RASGRP2, LZTS1, SERPINB6, DCTN4, GSR, EIF1AX, AIM2, CDT1, PMAIP1, NUP85, OTUD5, MYO1C, CAMK2A, GMPR2, RPS9, POLR3D, AIF1, HK3, PPM1A, KIF18A, TUBB4A, TRIM24, RGS4, MAPK12, SIPA1, GSTO1, PSAT1, TRAPPC3, IRAK1, ALDH1A2, CEP192, NDRG1, AASDHPPT, SMAD3, RNF25, AMOTL2, PHGDH, HERC1, NCF2, TPK1, CNOT4, GCLC, DIAPH3, TPM1, PC, PDXK, PRKAB1, NOS2, OSBPL3, PFKL, SAV1, BCAR1, TNNC2, HDC, NPEPPS, DPYSL2, PRKAR2B, CASP1, MAF1, RNF41, FGF1, IFI35, PSMC1, NT5C, CEP43, FRMPD1, LDHB, FASN, RPS20, RASGRF2, MKKS, ALYREF, SGK1, ADH4, CEP70, RPS2, ARPC4, NFKBIA, TOP2B, HAL, SHC2, TNNI2, PPT1, DNAJC6, FPGS, KLHL14, CTBP1, BAG3, EXOC7, ME1, BNIPL, FOXO3, DTYMK, NPAS2, YAP1, HDAC4, POU5F1, APLF, PSMB6, ZMYM2, NCK1, EXOSC5, SFI1, KPNA3, IL26, PCBP2, DCP1A, RPS23, NLRP4, UBR1, NOS3, AP1B1, DBNL, PDE11A, ARHGAP19, PRKAR2A, POLR3E, ALAD, EPAS1, PSME2, ARHGEF4, PLCB1, PRMT2, MVB12B, UBE2M, MYO10, TIAM1, MAD1L1, CDCA8, CHMP7, PHKG2, CHMP5, FADD, AK7, ZBP1, THRA, COPA, GEMIN8, PCTP, FTH1, EEF1D, EIF2S3, CAMK4, RPS3A, CBR1, PLBD1, RHOH, STAM, CCP110, CARD11, RPIA, POLR1D, TUBG1, ATG3, MYH3, PLCD1, LCN2, BLVRB, DARS1, NUTF2, TUBA4A, CCT2, EIF4A2, HTT, FAU, AGO3, DNAJA4, ALDOA, OVGP1, HDAC5, REL, PSMB1, APC, PI4K2A, NGEF, ELMO2, VPS35, FOS, IDO2, PIP5K1A, PBXIP1, SYDE2, GNE, ALDH9A1, PLCH1, NLK, GSK3A, HBE1, FGF2, NFKBIL1, PLCD3, AGBL3, CDCA5, NCAPG, CNOT8, AKAP5, PELI2, GALE, DCTN5, CORO7, NUDT11, QDPR, EEA1, JAK1, PEX5, INPP4B, PSMA4, DENND4C, NUDT1, ARIH1, IDI1, ABHD10, COPZ1, ISYNA1, ACIN1, PRKG2, UBL4A, PELI3, RPL10A, MALT1, KPNA4, GCLM, UGDH, SULT4A1, APAF1, EEF1G, FYB1, ARHGEF7, RAC3, TUB, MAP2K3, CHMP2A, S100A8, PHLPP1, ZWILCH, MCCC1, CDC42, KIF11, MAP3K5, CALB1, THRSP, NUF2, CA3, LYPLA1, ARHGAP28, IPPK, PRKCG, COPG2, TRIB3, COPB1, AIMP1, UMPS, CLIP1, PLEK, ARHGAP11A, UCHL1, NEB, CENPI, CKAP5, PRKCE, PLCB3, EIF2B2, AMPD3, PARVB, PGAM1, UNC45B, EEF2, DYNLL1, SARM1, TUBB, PPARGC1A, PDE1C, PSPH, ATP6V1H, IGF2BP2, PPIA, ZFYVE28, MIB1, CASC3, PPAT, RPS15A, VAV1, PACSIN1, PREPL, GCH1, DCPS, RPL27A, GMIP, CDA, UBE2D1, UBQLN4, HSD17B1, SIKE1, EIF3D, VCL, DOK2, PPA1, TBC1D1, RPE, CCT8, NEDD4, VHL, TAB2, ABL2, MYLK3, CENPU, CDK2, MAP2K6, PLCB4, CDK4, OASL, CAMKK1, HMGCLL1, CKB, IGF2BP1, ENO3, IRF4, DNAJA1, GLUL, AHNAK, RAF1, DES, RGS3, NCF4, SMC1A, STK4, MAPK10, BLMH, VARS1, RPS3, FGD2, PRKCZ, SNX27, RILPL1, MMADHC, ZBED3, MAP1LC3A, CGAS, SOCS2, TESK1, NFE2L2, ARHGAP15, ACP5, RPS11, TH, UCK2, DNAJB2, FERMT1, POLR3F, LTA4H, ARAP3, A2M, PRKN, LCP2, XPO1, MAP1B, ACTB, MTMR3, ALMS1, SEC23A, MEMO1, CALD1, ASL, FARSA, CDC26, MYO6, SDCCAG8, RPTOR, DENND1C, DNAJB6, DCX, SRP68, TUBGCP5, ANAPC10, UBE2G2, MAD2L1, AK1, SMG7, NAPA, IMPDH1, TP73, FNTB, SHC3, SLBP, ACOT12, CDK5, DAPP1, PSMC6, MVK, CENPQ, SULT1B1, EIF2S1, RAP1GAP, ENOX2, OGT, SOD1, RASA1, MAP2K4, SH3KBP1, FAF1, GRIP1, THEM4, UBE2C, CHN1, PDPK1, CAPN2, ADI1, DAO, ARFIP1, PRICKLE1, PTGES3, GRB10, RPS27A, MMACHC, FES, TUBGCP6, MYD88, DPYSL3, ARHGEF1, GAPVD1, AGBL4, IREB2, NDRG4, RPS19, PTPN11, STAT5A, KPNA1, GFPT2, EIF2B3, TGS1, MAPK9, NT5C1B, TUBA1A, DNAJA2, ARHGEF2, TNNI3, IL22RA2, NHERF4, CTPS1, GRK4, KLC2, NCF1, CTU1, SNRPD3, SMAD1, TUBB4B, LATS1, GEMIN2, RPL37A, ALOX15B, ATP6V1A, XPO5, ETF1, TSC1, KIF2A, PPCDC, RPL39, LAMTOR5, EGLN3, METAP1, UBE2L6, CDKN1B, ABI1, PSMC5, PTTG1, MX1, ILK, MCM7, PSMB7, KIF4B, ICA1, RHOB, GBP2, NOSIP, GYS1, TUBGCP2, CACNB4, CAD, SPTB, DHX36, DFFA, HERC4, GNL1, IARS1, ARHGEF10, RPL17, PPP2R5B, CALR, HARS1, LSM4, DNM2, GSS, PEX19, CUL2, PHLPP2, GIMAP4, ARHGAP35, NFKBIB, IKBKG, S100A12, CABP1, DYNC2H1, BUB1B, RLBP1, GSTA4, ALOX5, TPP2, CEP41, PFN1, ERF, VPS36, NEFL, CKM, UBE3A, HK1, SNRPG, STAT3, ARPC5, RAB5A, HERC5, PSMB9, HBG2, RPL37, AP2A1, MAPDA, ARHGAP29, DCTN1, CHKB, KNL1, COG2, VAV3, IL37, FER, CAMK2B, RHOD, WDFY1, GEMIN6, DMD, URM1, HBA1, CBL, UAP1, ANAPC2, INMT, PI4K2B, AP1M2, NLRC5, BLOC1S4, CDC25A, CTPS2, PSMB3, UROC1, TAB3, SEC24D, FYN, YWHAE, AP5S1, TMSB4Y, ATP6V1G2, ASNS, FKBP6, AHCY, SPATA33, WDTC1, RAB1A, TUBGCP3, KIF3A, SMAD7, GSN, MTHFD1, NME2, NDC80, HSP90AA1, SGK2, RHOJ, FOXO4, SUGT1, MYH2, RAP2C, CRYZL1, ODF2, UBC, CAPZB, PIK3CG, SULT1A3, TK1, ZWINT, OAZ3, CRKL, AP1S2, CABLES1, ZBTB16, KCTD5, ETNK2, PTPN6, MRI1, AAGAB, SSNA1, FLNA, SRP54, PCBD1, ARHGAP12, NUDT15, IP6K1, STAT6, CENPN, RAP1A, ACOT7, HGD, FGFR1OP2, DICER1, DEPDC5, UPP1, CYCS, PPP6C, APOBEC3G, RHOA, BCO1, VASP, RAP1B, BICD1, POLR2L, RBP1, ATP6V1G3, ABI2, LHPP, SMAD2, FOXO1, RALGAPA2, CNTRL, SMAD6, STAC, EIF4B, ACTA1, SQSTM1, AMOTL1, RFK, MAPK8IP1, ARHGEF3, ARHGAP20, GUK1, G3BP1, DUSP9, ANAPC7, PFKP, VPS4A, DTX4, KARS1, ITK, RPL26, NINL, NMNAT3, PPIP5K2, RPS6KA1, SMAD4, RPL31, DDIT4, ADK, FERMT2, TXN, MAP2K7, PLA2G4F, HPRT1, PTK2, SMC2, INPP5E, CHMP3, ADH1B, PSRC1, CFLAR, APOA4, FHIT, DEPDC7, RPS10, PRXL2B, FZR1, NHLRC1, IRS2, PPP2R5D, MDM2, AGBL5, FANCC, PRMT6, PHACTR1, PRPS1, PPP2R1A, DOHH, PPP3CC, STRADA, TRIM32, NEK2, AGO1, RAPGEF4, GRIP2, UBE2A, MYL6B, AKR7A3, RCC2, CASP10, TCAP, RPL22, PDE4B, EEF1B2, EIF4G1, VPS41, MATK, UBA52, TNRC6B, TAT, MEN1, NUP160, UBXN2A, PLEKHG2, PARN, CARHSP1, EIF4H, CSNK1D, TAB1, EIF3C, PARD6A, PLEC, SKAP2, ALOX12, UFD1, CTNNA2, CSNK2A2, POLR2E, GAPDHS, CDKN2C, HDAC8, PACS1, HIKESHI, DYNC1I1, RACGAP1, ENGASE, TP63, RPS16, PGK1, SRGAP3, TJP1, CRYL1, RASSF9, OAS2, HK2, SOS1, KPNA7, CSNK1G2, NDOR1, RAB3B, STAT5B, AACS, PTS, CHMP6, WIPF3, RGL1, UBB, HIF3A, CA13, TPRKB, WAS, AKAP10, SPHK2, GOLGA3, RAC2, CHM, EIF3E, PRDX1, PDE9A, HSD17B14, GLS, JAK2, PSMD11, PAPSS2, RIPK3, IFIT3, SMG6, ARFGEF2, LIPE, B9D2, CLU, FARP1, CARS1, SNRPD2, LPIN1, VTA1, RHOF, RPL18A, OSBPL7, FKBP4, CEP290, STRADB, LARS1, OAZ2, GSTT2B, DPYSL5, PSME3, PSMD8, SEC24B, DIAPH2, RPL7A, WDR44, NANS, CRMP1, PFKM, RAP2A, FLNC, PMM1, POLR2F, TLN1, PFKFB1, RAB14, HAAO, OAS1, ACTR1B, DUSP3, SRP19, NCAPD2, WIPI2, BUB1, POLR1C, PDS5B, RAB24, YWHAQ, RNPS1, UPF3A, STXBP1, PLEKHG5, DPYS, MAT1A, BAD, AKAP9, RSPH1, LSM2, ADSL, TRADD, PPP3CB, DAXX, CAPZA1, HSPA4, TRIP10, PYGL, RASGRP1, PSMD10, CAPZA2, BIRC5, UBAP1, PDE2A, PRKAB2, ARF1, OSBPL6, MCF2L, NEU2, EIF3G, PREX1, RPL35A, PELI1, RASSF10, ALDOB, DCTD, CCT4, ARHGAP9, PNP, SMOX, BTK, HABP4, PMM2, SPTBN1, ZAP70, SPC24, GIPC1, MAP3K3, ARHGAP1, CRK, NDE1, ATP6V1C1, IL1A, GNAS, ELMO1, GALT, PSMD12, PSMB10, APBB1IP, CBLB, YWHAZ, SULT1C4, SMYD2, ITSN1, MAP3K12, UBE2E1, SPTAN1, TNPO1, RAN, CASK, XRCC5, COPE, NUP88, CPLX3, IRF7, CCNB2, SMURF1, PNMT, PPM1F, MDH1, IKBKB, CCT7, POLR3G, PDXP, MVD, AFTPH, MTPN, NEK6, AXIN1, KYNU, RB1CC1, ADH6, ARHGAP22, CPAP, SH3RF1, MYH9, ACOT1, S100A13, ANK2, PLCB2, KHK, TYMS, CBR3, POLR3C, NME1, SMG1, CDKN2A, FBLIM1, TRIM21, NOD1, PRDX2, ENAH, RILPL2, UCHL5, MYO16, TNIP2, RAD21, CEL, DOCK2, SRC, HSPA14, USH1C, MOCOS, CALM1, EIF4EBP1, SPTBN5, STAG2, DHFR, EGLN2, XRCC4, ULK1, NARS1, SH2B2, NFKBIE, PPP1CA, TTPA, LSM6, MKNK1, ARRB1, ADH7, CNOT3, ELOC, PSMC3, AGTPBP1, KSR2, PSMA3, ACTR2, WWOX, SRP9, AP5M1, EIF2AK2, IMPDH2, BID, AKT2, ARG1, EPM2A, RPL35, STAM2, NDEL1, LYN, EXO5, ARCN1, VPS25, KIF3C, GTPBP1, UBE2D2, RPS26, MAPT, ALDH7A1, ITPA, BCL2L14, NOS1, BMF, USP7, TAGAP, SULT1C2, SOS2, TP53, RPL24, GLI3, SEC31A, RPSA, CTH, SH2B3, PRTFDC1, UBASH3A, ITPK1, DGKQ, EXOSC1, RPL8, PGD, CHUK, SNCA, S100A9, RGS2, PLCG1, EXOSC4, NCALD, POLR3GL, CYLD, AMER1, PMF1, UGP2, NBR1, CARMIL1, TP53INP2, SNX1, OAZ1, SGO2, SYK, INPP5K, SGO1, GRAP, MTMR7, RRP1B, VPS28, RPS4X, INCENP, NR1I3, DCTPP1, MTR, TXNIP, XDH, UBXN2B, PHOSPHO1, RIOX2, PGM2L1, MTMR4, FXN, CDC37, SRP14, AKR1C3, NXF1, IDE, PKM, MAPKAPK3, KIF2B, SHARPIN, ARHGAP40, SERPINE2, CHMP4A, EXOSC6, POMP, CAVIN2, PHKG1, KIFAP3, NIPSNAP3A, MAP1A, HLCS, ARHGEF12, NT5DC3, ARHGAP24, STAG1, EIF2B4, CNDP2, TLE1, ATP6V1F, TRIO, SULT2A1, XPNPEP1, DLG1, CNOT2, PSMB2, AKR1C1, CA7, ANKRA2, BAIAP2, IDH1, UNC13B, HSPB2, SNX3, CENPL, FLAD1, GSK3B, SEH1L, SMC3, CSNK1A1, CEP250, TYK2, GMPS, VCP, RGS13, KCTD7, TEC, LANCL2, ACTA2, BAAT, FNTA, ACTG1, ARHGAP25, SERPINB8, ITPKC, THTPA, TEPSIN, EXOSC2, RPS14, MECP2, TRIM37, IRF3, AGO2, PRMT7, XIAP, PRDX6, ABR, PSMD2, EVL, MAPK1, UPF2, DPP7, AGBL1, TPH2, GOT1, DOK1, PSMB5, NLRC4, PAK1, BANF1, TBK1, RPS27, AARS1, GFPT1, HMGCS1, SRXN1, AGBL2, CLTC, CDC16, PDE6D, GRB7, PIP5K1B, MOV10, KHSRP, SFN, ARHGAP44, RPL13A, PKLR, RBM8A, NFATC3, ADSS1, YKT6, GK, MAP3K7CL, ELAC1, BLOC1S3, RNASEL, INPP1, NPLOC4, BTBD3, RHEB, GPX1, PEX5L, IFIT1, MCCC2, MYL9, AKR1B1, SEC16A, RAP2B, CHN2, NAMPT, CAST, ZFP36, YWHAG, RPL3, CHAT, DVL2, CISH, CHMP4B, DAAM1, PCYT1A, ARPC1A, MAP3K14, RPL7, WAPL, BCAT1, PABPC1, BPNT1, OPLAH, AMPD1, RHOQ, CSNK2B, CAMK2D, PSMA6, WWTR1, FKBP1B, STAR, EEF1A1, DUSP7, HMBS, MYL2, ARHGDIA, UPF1, DDX6, SMG8, UPP2, MYL6, PIP4K2B, RALBP1, WASF2, RPS6KB1, ARHGAP39, DOCK1, MAP3K1, ARHGAP18, ARHGAP26, PUM1, DOCK9, PFKFB3, FARSB, NUDT4, RPS8, ABHD5, FSCN1, TBATA, GLI1, PIK3C2B, NFU1, BCR, SCPEP1, KALRN, TICAM1, CENPT, PSMD14, MYBPC2, RELA, PRKAG3, ASMT, DYNC1I2, AVP, CUL5, PIK3C3, STARD8, GSTM3, TOLLIP, HSPD1, SMC4, VPS26B, CCT6A, GAS2, ATIC, ACOT6, PPP3R1, RFFL, GIMAP6, PTEN, RPL13, RGS7, NCBP2, APOA2, ECHDC1, OFD1, PCCA, EPB41L1, NFATC2, PFDN4, CDC20, GNAT1, PIK3R3, CCL3, TPM2, PRTN3, SAR1B, TARBP2, RSU1, FLNB, PYGM, MX2, PAFAH1B1, UBE2N, VRK1, KIF4A, MAT2B, GCKR, RBX1, SNRPF, PDE1B, KPNA5, AP2S1, SYNJ2, ADH1A, PSMB8, HBG1, CHAF1B, AK2, PDE1A, CTNNBIP1, PRKAR1B, PRKCB, CACNB3, DPYSL4, POLR2K, RASA4B, GDI2, YARS1, NUP43, IP6K3, PLA2G4D, PPEF1, RUSC2, APOA1, PIK3C2G, XRCC6, CYFIP2, CAPRIN1, GET4, CABP5, PYDC1, CENPM, TPM4, RPLP1, PPP1R3C, TAX1BP1, UBA7, ATP6V1B1, VIM, PAFAH1B3, TNRC6A, PSMA7, PSMD6, CHML, USH1G, NADSYN1, CLC, PDCD6IP, TOM1L1, NCKIPSD, DOCK6, SPTBN2, TYMP, TNFAIP3, GBA3, FBXO2, DOCK4, HGS, DHPS, BHMT, NPHP4, NLRP5, PRKAA2, PDX1, DNAJB1, EIF4A3, PSME1, LPIN2, CDK6, ZW10, LDLRAP1, PSTPIP1, CHMP1B, RPS21, ALDOC, LATS2, ACTC1, NFKB1, NMT2, CTNNAL1, PRDX5, ARHGEF17, TPI1, CDC25B, TUBGCP4, ATP6V1C2, TXLNG, ATXN10, SPRY2, ARRB2, NEDD1, LSM5, DUSP6, PLA2G4C, ARHGDIB, S100A7, DAB1, HPGDS, GSTO2, RPS4Y1, ALKBH8, ENOPH1, PATL1, OTOG, HERC6, S100A6, TSC22D3, NBEA, SNF8, JOSD2, CTNND1, S100A16, PFAS, PPP3CA, MYH11, PRKCD, NAT1, MT2A, STUB1, CNOT6L, BUB3, CENPA, TP53INP1, PRKG1, RRM2, STMN1, SKP1, PPIP5K1, AKAP7, KIF5A, PTPN7, TIAM2, RHOBTB2, UCK1, MAT2A, IRF5, ODC1, CHMP4C, NUDT3, CCND1, PDE8B, BTRC, PSIP1, CASP2, IDO1, PGM2, PAK2, AANAT, PDCD10, ISG15, RPL9, SOD3, PALD1, CCND2, SMAD9, PRKAR1A, KLHL2, PTPN12, GDI1, PLA2G6, IRF9, ITCH, AHSA1, PSMD9, NSF, AKR1C4, PGAM2, POLR2H, CETN2, CBS, TPMT, FBXL3, TCP1, DYNC2LI1, PIK3CB, FAH, GDA, RPLP2, GSTP1, DNAJB4, MAP3K2, PSMD13, KPNA2, AZIN1, RNF115, CPTP, PDE4C, GAMT, HKDC1, BEX3, KAT5, SKA1, ARHGAP33, SEC13, ACACA, CCT5, EIF3K, SH3D19, PDZD11, STAT2, EDC3, CEP72, PLA2G4A, PPP2R2A, DGKA, FGD3, CCNE1, ACTR1A, CAPNS1, RAPGEF1, CTNNA1, CABP4, RHOU, SIK1, NDRG2, DDX41, SCOC, EXOSC8, GSTA1, ADD1, PEX6, ROCK1, JUP, RND1, CEP78, CAMK2G, RANBP9, ASPSCR1, PSMD7, NXN, DCTN6, SMS, TNK1, CHAC1, CDC23, RPL27, FGD4, RPL36, DIXDC1, BBC3
Column: NIHMS979612-supplement-4.xlsx-Tab_7_Cytosolic_proteins-Gene_Name

Paper: PMC6126969 (part 2 of 6)
